Paper: PMC10870039 (part 7 of 7)
Gene lists read by software from the paper's tables and supplementary files (Rummagene). Names were converted to human gene symbols, whatever the organism studied; row order is not kept.

Column: ADVS-11-2307554-s013.xlsx-Table_12-Unnamed_2
Genes (566): ITGB8 SGK2 GLS NR1I2 LDHA LPAR6 BRINP2 PALMD DUSP4 SEMA3E MYCL WHRN KLRK1 TRIM15 AKAP5 LDLR S100A6 TACC1 TNFAIP2 SOCS1 CAPZA2 PHGR1 CAPN8 CXCL8 PLCE1 HCAR3 SLC37A2 SPC25 CD83 GOT1 DUSP6 TIMP4 IL32 VNN2 STEAP2 CMTM3 S100A16 GRM6 IL4R TCF7 LRG1 PHLDA2 COCH SLC2A6 CCL20 TFF2 JUNB GCH1 TSLIG3B S100A9 ACSL3 FGD6 OVOL2 PFKM CXCL6 IER3 CKMT1A LARGE2 TC2N TUBB4B TRANK1 PLXNA2 ECT2 SLC15A1 NAT8 PLIN4 PLEKHH2 ANXA1 DTX4 SHB RASSF5 HES4 HSD3B7 ZFHX4 TCIM PMP22 SMURF2 STAT5A CLMN KLRC3 ERLN CENPW NPAS2 KRT15 DENND3 POLE2 TANC2 SPRY4 RHOB HYAL4 TMEM54 ZNF488 MBL2 CDC25A HSPA8 EGR1 PPP2R1B HSPA1A PLS1 ITGA2 RBP2 CD300LF ART3 LOC128706666 RIN2 MND1 NDST4 KRT18 CLSPN IL15 SPAG1 SDC3 PERP PARP14 MALT1 E2F8 LTB FFAR4 PI3 OAS3 EYS S100A3 TRPV4 TUBA1A EFCAB12 CYP3A5 RASL11A IL2RG C1orf116 IRF9 SLC1A3 STXBP4 YARS2 TGFB2 RASSF4 FLNC NLRC5 VWA7 ITGAV TRMT13 PLIN5 BCO2 LMCD1 LGALS3 AREG AGXT TEAD2 RCN3 BAIAP2L2 DENND2A TGFB3 CORO1A LAMA4 GPX2 GPR37L1 PTX3 UBD KRT8 RMDN1 SERPINH1 EIF4E3 OR6B1 NCF2 LIPG PHEX EFCAB7 ETV4 PSRC1 BARD1 TNFAIP3 SUOX FAM111B CCN2 RINL MYL9 GLYATL1 CX3CL1 RRM2 LIMD2 CCN1 STAMBPL1 PLAC8 ADAMTSL4 BTBD16 LFNG PDLIM2 OTULINL EMB P3H2 KRT23 EVA1A FRA10AC1 CRYBG1 ZNF525 HIGD1A TRIM31 OR2F1 STIM1 ESRP1 CHRD GJB2 IL1R2 PTS NEXN RNF19A TINAGL1 PCDHGB7 DAAM2 GSTP1 PLPP1 OLFM2 CIDEC DOCK8 UBA3 MYOF CCR1 KLRD1 MYEOV ISM1 SALL2 MT1F SGPL1 PPP2R3A GPRC5A GDPD3 SPOCK2 CXCL10 CXCL2 MMP19 NR4A1 TNFRSF12A FCER1G SLC5A8 IFFO2 TAGLN2 PRRG3 OLFML3 TPM4 LGSN PRSS12 CYP1A1 PHTF2 HAS2 CFAP69 TRMT61B PHLDA1 LAMC2 TMEM154 MUC1 S100A13 MICU3 NFKBIE RANBP3L GULP1 NDRG2 TNFRSF9 OAS1 OSMR DNAH5 DISP2 PLK3 PALM2AKAP2 IL1R1 CTNNBIP1 B4GALT6 TRIB1 BIRC3 TRAF2 MMP16 SH3BP1 RIC3 BTN1A1 CAVIN2 NCKAP5 GLIPR2 ETNPPL GLUD2 TMEM139 H3C14 THBS1 PIEZO2 BCAS1 IL18R1 USP49 CFTR DCDC2 SRPX2 GDA TGFB1 IFI35 GBP1 SEMA7A TMSB10 MYO18B CXCL3 CALCRL HYI QPCT ANKRD9 UBE2C SYNPO TMEM176A PTGES3L MYO7A AGMO E2F7 CFAP91 PPP1R37 GBP2 PLEKHB1 PLXND1 SPON1 CCNE1 TBKBP1 MUC13 PLCH1 TBX15 CFH ADH6 VWA1 CENPE PTPRF SPRY1 OR2I1 AKAP12 FOXQ1 DAB2IP HCAR2 PPP4R4 ACTG1 CAP1 CSF1 FUT3 MFSD2B KITLG ANKRD33B PCDHGC4 CAPN2 MGAM2 RASSF6 CEACAM1 GNG11 TMC6 NUAK2 RIBC2 MAP7D2 CDH16 ABCA10 KLRC2 CCRL2 TFF1 SLC6A14 HJV GEM MYL6 DIXDC1 FABP1 CRYBG2 INPP5F NFKBIA IFT81 NFKB2 ANKRD1 B3GNT7 PTPRQ PLA2G7 SPP1 PPARG HBEGF IKBKE SDC4 KYNU CD96 EPB41L1 SLPI EXO1 CPED1 GM2A ZNF385A CHAC2 CYP19A1 INTS8 LGI2 B3GNT8 BAG2 KRT20 TNFAIP8 CXCL1 RBPMS SERPINE1 UHRF1 CA12 RPS6KA1 PSTPIP2 SERPINB9 MFRP SLC6A12 PCSK5 BRIP1 ARHGAP45 SERPINA3 CCDC9B SPATA16 ICAM1 COLEC12 DDAH1 WIPF3 LMNA RGS2 VAMP5 TESC NTS CDK5R1 ANXA3 ELL3 CLDN6 RAB3B CDC42SE2 MTSS2 CSGALNACT1 CELSR1 NIT2 CAVIN1 SLC7A10 DNAH10 TFPI2 CIDEB CDKL1 FAH PLIN3 BTC CP RAB37 ACSL6 GLB1L LAD1 TNF SFR1 LYZ PITPNM2 CCR6 AKR1B1 RPGRIP1 MAB21L2 MLLT11 GPR3 LUM KATNAL1 GBP4 COL4A1 UNC13D TMEM150C RAPGEF6 NFE2 PTPRB FAM151A MTF1 IL22RA1 PAPSS2 ANGPTL3 GLMN NRK ABCA12 TSPAN1 MXD1 UCP2 PCDHB13 MATN3 C8orf58 STK32A CTTNBP2NL HCAR1 PRELID3A TGM2 HEMK2 HSPA2 MUC12 NTN4 LACTB CXCL5 SIPA1 ARHGAP24 PCDH7 SLC4A4 IL18 SFN ARRB1 MGAM MMP24 CCDC69 NMB C3 FOXE1 TRIM34 MYZAP SOCS3 PIF1 CDK1 CEBPD HSD3B1 C1S ADORA2A LRRC66 FRZB TMEM35B SLC39A4 IFT25 NES CDKN1A MAFF TMEM176B LIMD1 LAG3 B4GALNT3 SLC2A8 DCHS1 S100A4 SAA4 HAVCR1 INPP1 CLDN4 CSRNP3 AGBL2 GJA1 EPHA1 SLC45A3 HMX3 SLC51B MAP3K6 FBXL2 PGC ZYX SLFN12 RGS20 PGGHG AQP7 GALNT5 ALPK3 HSPA1L NCAPG MGAT5 RXFP4 MYO1C STEAP4 PKM LVRN ARHGAP27 AQP6 ADRB1 CLEC7A ZNF710 EDN1 NFE2L3 RRAS ELF5 NNMT HDAC9 CDKN2B DEPP1 MICAL2 TFPI CDK18 CTSS TRIM40 SLC4A3 MT1E

Column: ADVS-11-2307554-s013.xlsx-Table_12-Unnamed_3
Genes (567): AGXT DHFR MAFF CTSS MND1 DUSP6 RASSF6 PLA2G7 CA12 FAM151A RMDN1 MYOF CMTM3 TMEM150C ANKRD33B ZNF488 ELF5 GLMN RAB3B B4GALT6 HCAR1 PTS HIGD1A STEAP2 LGSN FFAR4 NTS HDAC9 TGFB3 SH3BP1 DIXDC1 PRRG3 CCDC69 CLDN4 PTPRQ MYL9 EFCAB7 LACTB PAPSS2 KLRC2 B3GNT7 FOXQ1 PLPP1 CXCL3 GNG11 NTN4 SDC3 CXCL2 ANKRD9 STEAP4 SERPINB9 LDHA TACC1 GLYATL1 CFH NDST4 KRT15 PTPRF TSLIG3B RRAS FCER1G PLXND1 NCAPG TMC6 GJA1 CDKN1A MICAL2 SMURF2 TNFRSF12A TGFB1 TPM4 TRIB1 GLIPR2 PRSS12 MICU3 AGBL2 TAGLN2 LAMA4 SEMA7A LGI2 HYI CP KATNAL1 AREG ZFHX4 TBX15 DEPP1 RBP2 MYL6 MFSD2B DENND2A ANGPTL3 CX3CL1 GDPD3 SFN NIT2 GJB2 RAB37 SLC45A3 COLEC12 HSPA8 BAG2 PPP4R4 FGD6 AGMO PHEX S100A9 PGGHG PLS1 PTPRB LFNG SPC25 PLIN5 GRM6 ARHGAP24 EPHA1 CDH16 ANKRD1 WHRN RAPGEF6 OR2F1 SLC6A12 CRYBG1 RCN3 AQP7 PTX3 GM2A SPATA16 HSPA1L IFT81 MALT1 LIPG MUC12 NNMT RPGRIP1 HCAR3 FBXL2 SPAG1 SLC2A6 TRMT13 TMEM139 PI3 SLC4A4 CFAP69 RIBC2 CXCL1 SPRY1 CORO1A EXO1 CRYBG2 CENPW MYEOV MMP16 MGAM2 LRG1 LMCD1 MYO1C CDC42SE2 TNFAIP2 HSPA2 TESC HES4 SLPI OLFM2 RBPMS TMEM54 SOCS3 SERPINH1 TRMT61B DUSP4 MXD1 EFCAB12 BRINP2 BCAS1 E2F7 INPP5F UCP2 TNFAIP8 KRT18 OR6B1 ARHGAP27 SLC51B B4GALNT3 RASL11A IFT25 MAP7D2 STAT5A RINL SLC4A3 PARP14 SPOCK2 SHB E2F8 PPP1R37 DAB2IP WIPF3 CHAC2 MMP24 NPAS2 ITGB8 PIF1 CCN1 NLRC5 OAS1 LIMD1 TGM2 GEM LAD1 DENND3 CD300LF CCL20 SFR1 LIMD2 KLRK1 NFE2 LYZ S100A6 TFF2 MUC1 ELL3 CYP3A5 NRK MYO7A QPCT TCF7 PMP22 SPRY4 GPX2 ARHGAP45 C1S PALMD KLRD1 MBL2 BCO2 MUC13 NR4A1 NMB TMEM35B SPON1 GALNT5 CAPN8 JUNB PFKM SGK2 CALCRL VAMP5 RPS6KA1 CCRL2 RASSF4 ACTG1 TBKBP1 ICAM1 PLIN3 CSGALNACT1 NFKBIE IFI35 SIPA1 COL4A1 CDK5R1 PLIN4 CXCL5 CDKL1 BTN1A1 CCNE1 TRIM34 S100A13 STK32A PHTF2 KRT23 MYO18B TC2N ADRB1 EYS IL18R1 ARRB1 CAVIN1 ETNPPL CXCL10 CEACAM1 CCN2 STAMBPL1 SAA4 KYNU SERPINA3 TIMP4 NES KLRC3 TANC2 C1orf116 ISM1 GLS TMEM154 MAB21L2 RXFP4 MMP19 DISP2 GSTP1 NDRG2 CFTR S100A16 PALM2AKAP2 C8orf58 MT1F SUOX FOXE1 LPAR6 TFPI CLSPN GLB1L TINAGL1 RNF19A MGAT5 GOT1 PLEKHB1 FRA10AC1 ABCA12 TGFB2 CCDC9B SLC39A4 ECT2 HYAL4 TEAD2 ABCA10 RASSF5 TRIM15 H3C14 SDC4 PPP2R3A CDKN2B CPED1 OLFML3 NUAK2 OVOL2 TRANK1 TRPV4 TRAF2 IL22RA1 CLDN6 UNC13D KRT20 MATN3 DNAH10 PKM NCF2 LDLR SRPX2 BARD1 PIEZO2 OAS3 TNFRSF9 IL4R AKAP12 RHOB KITLG MTSS2 STIM1 IRF9 ETV4 CXCL6 HMX3 HEMK2 MTF1 SOD2 SLC6A14 HCAR2 OTULINL MLLT11 ITGAV VWA1 LUM ZNF710 CENPE VNN2 IER3 CXCL8 EDN1 PLCH1 HAVCR1 NR1I2 PSTPIP2 LRRC66 TUBA1A BRIP1 EVA1A NEXN DNAH5 TRIM40 OSMR CIDEC UBD S100A3 TFPI2 CDC25A TMEM176B SPP1 BTBD16 CSF1 NCKAP5 PLEKHH2 LARGE2 B3GNT8 ZNF385A ACSL3 CIDEB IL1R2 EGR1 BTC FLNC PHLDA2 RGS20 GPR37L1 TMEM176A GPR3 PPARG ALPK3 RGS2 PPP2R1B PHLDA1 YARS2 IL32 AKAP5 IL15 GBP1 CAP1 ANXA3 PLCE1 ZNF525 PSRC1 CSRNP3 PLAC8 HSPA1A ACSL6 TNF FABP1 SOCS1 UHRF1 ANXA1 LAG3 GPRC5A TFF1 C3 SALL2 UBE2C CD96 PLK3 SGPL1 GLUD2 MAP3K6 VWA7 IL1R1 SEMA3E DCDC2 ERLN ESRP1 CFAP91 MT1E RIN2 TCIM TNFAIP3 CELSR1 INPP1 RANBP3L AQP6 TRIM31 PHGR1 DAAM2 MYCL PLXNA2 HJV SLC7A10 GBP2 PTGES3L HSD3B1 SLC37A2 SLFN12 LVRN HAS2 PCDH7 NAT8 IL18 SLC15A1 CCR1 CAPN2 PITPNM2 ADORA2A SLC1A3 MFRP S100A4 GCH1 RRM2 EMB RIC3 COCH ITGA2 IFFO2 PGC LMNA IL2RG PCDHB13 TUBB4B HBEGF CLMN EPB41L1 DOCK8 UBA3 NFE2L3 SERPINE1 TMSB10 HSD3B7 USP49 ART3 GULP1 TSPAN1 SLC2A8 CTTNBP2NL PCSK5 DDAH1 AKR1B1 CTNNBIP1 DTX4 SYNPO ADAMTSL4 FRZB SLC5A8 CKMT1A THBS1 ZYX LAMC2 CDK18 EIF4E3 IKBKE CDK1 INTS8 MGAM CAVIN2 PRELID3A LGALS3 OR2I1 CLEC7A CCR6 BIRC3 CYP19A1 GBP4 CAPZA2 CEBPD KRT8 CHRD MYZAP PDLIM2 ADH6 LTB BAIAP2L2 NFKBIA CD83 PCDHGC4 PERP DCHS1 FAH GDA POLE2 STXBP4 PCDHGB7 FAM111B FUT3 P3H2 CYP1A1 NFKB2
